Paper: PMC12122670
Gene lists read by software from the paper's tables and supplementary files (Rummagene). Names were converted to human gene symbols, whatever the organism studied; row order is not kept.

Column: 42003_2025_Article_8259.nxml-Table_2-Primer_Sequence
Genes (18): FSHR, CCND1, CCNB3, AMHR2, CYP19A1, PCNA, BAX, CCNA2, GAPDH, CDK6, AMH, CYP17A1, TP53, STAR, BCL2, CYP11A1, ESR2, CCNE2

Column: 42003_2025_Article_8259.nxml-Table_3-Antibodies
Genes (10): CCND1, PCNA, ACTB, BAX, ESR2, GAPDH, CDK6, BCL2, CYP19A1, AMH

Column: 42003_2025_8259_MOESM2_ESM.xlsx-Figure_5-Unnamed_1; 42003_2025_8259_MOESM2_ESM.xlsx-Figure_5-Unnamed_10
Genes (11): CYP19A1, PRB3, CCNB3, STAR, CCNA2, TP53, CCNE2, CYP11A1, CYP17A1, CCND1, CDK6
